Paper: PMC9124812
Gene lists read by software from the paper's tables and supplementary files (Rummagene). Names were converted to human gene symbols, whatever the organism studied; row order is not kept.

Column: Table_2.docx-0-Gene_Symbol
Caption: 0.0411 (Figures 6A,B). The coefficients and descriptions of the 27 ARDEGs are listed in **Supplementary Table 2**  Click here for additional data file
Genes (27): BCL6, DCLK1, DYNLT3, ELMOD1, FOXO4, GABARAPL1, GABBR2, GFAP, GOT1, ITPKB, MAP2K1, MAP2K4, MAP4K4, MLKL, MXD4, NFKBIA, OPA1, PDGFRB, PLOD1, RAB13, SCOC, SLC16A14, SNCA, SST, TSPAN13, UCHL1, YWHAZ

Column: fnins-16-905722.nxml--Genes
Caption: control, ACTIN. The primer sequences used for the real-time PCR analysis are available in **Table 2**  Primer sequences for RT-qPCRGFAPPDGFRBPLOD1MAP4K4NFKBIA
Genes (5): GFAP, MAP4K4, NFKBIA, PDGFRB, PLOD1
